Gene lists read by software from the paper's tables and supplementary files (Rummagene). Names were converted to human gene symbols, whatever the organism studied; row order is not kept.

Genes (19): BMP2, BMP4, BMP6, GDF6, GDF7, HAT1, HDAC1, HNF1A, ITGAX, KDR, NOTCH1, PTK2, RUNX2, SMAD4, SMURF1, SMURF2, SOX9, TBX5, TGFB1
Column: SCI2016-5656701.nxml--Category
Caption: [4–6, 9, 20], we focused our attention on DNA methylation of a list of 6**5**  DNA methylation of differentiation-related genes in hBM-MSCs: pool of early passages versus pool of late passagesEarlyMSC Differentiation Markers, osteogenesisBMP6HDAC1HNF1AKDRPTK2RUNX2InsideSMURF1SMURF2TBX5AdipogenesisChondrogenesisBMP2BMP4DownstreamGDF5 (CDMP-1)GDF6GDF7HAT1ITGAXKAT2B (PCAF)SOX9TGFB1MyogenesisNOTCH1TenogenesisGDF15 (PLAB)SMAD4

Paper: PMC4736560
